Paper: PMC11143468
Gene lists read by software from the paper's tables and supplementary files (Rummagene). Names were converted to human gene symbols, whatever the organism studied; row order is not kept.

Column: jamanetwopen-e2414198.nxml-Table-Gene
Genes (16): RAB28 RP1 NBAS IMPG1 GPR143 ARSG TSPAN12 CNGB1 CHM MT-ATP6 PROM1 RPGR USH2A PTPN23 MT-ND4 NMNAT1

Column: jamanetwopen-e2414198-s001.pdf-2-Unnamed_0
Genes (10): GPR143 CNGA3 RPE65 USH2A EYS ABCA4 RPGR SLC45A2 PROM1 RP1

Column: jamanetwopen-e2414198-s001.pdf-3-EYS
Genes (13): CHM PRPH2 EYS CRX MAK PAX2 RP1 PDE6C USH2A NMNAT1 PDE6B ABCA4 IMPG1

Column: jamanetwopen-e2414198-s001.pdf-4-BBS9
Genes (9): RPGR BEST1 USH2A CNGB1 BBS10 PRPF31 NBAS EYS RP1

Column: jamanetwopen-e2414198-s001.pdf-5-USH2A
Genes (15): RP1 ABCA4 NMNAT1 CERKL CRB1 EYS CEP290 GPR143 RHO PDE6C TYR USH2A RPGR RP2 PAX6

Column: jamanetwopen-e2414198-s001.pdf-6-USH2A
Genes (13): KIZ BBS1 CC2D2A USH2A IMPDH1 KLHL7 CNGA1 RP1 ABCA4 NMNAT1 RHO CEP290 EYS

Column: jamanetwopen-e2414198-s001.pdf-7-RAB28
Genes (13): RP1 NIPBL PDE6B RPGR SPATA7 GUCY2D USH2A EYS PDE6C ABCA4 CYP4V2 HPS5 CHM

Column: jamanetwopen-e2414198-s001.pdf-8-RPGR
Genes (16): PRPH2 RP1 NR2F1 USH2A SLC38A8 EYS CHM CACNA1F CEP290 ABCA4 COL11A1 RAB28 CNGA3 SOX10 FRMD7 SNRNP200

Column: jamanetwopen-e2414198-s001.pdf-9-RPE65
Genes (11): SPATA7 PAX6 PDE6B USH2A PROM1 PAX2 FGFR1 EYS CNGA3 RP2 ABCA4

Column: jamanetwopen-e2414198-s001.pdf-10-MYO7A
Genes (15): LRP5 ABCA4 EYS RP2 CYP4V2 USH2A MT-ATP6 RP1 PRPH2 CRX GPR143 SLC45A2 FZD4 RHO RS1

Column: jamanetwopen-e2414198-s001.pdf-11-ABCA4
Genes (15): CNGB1 OPA1 USH2A POC1B BEST1 NMNAT1 PDE6A MT-ATP6 RPGR PDE6C RP1 PAX6 RHO ARSG PTPN23

Column: jamanetwopen-e2414198-s001.pdf-12-PTPN11
Genes (7): ABHD12 TSPAN12 RP1 RPGR MT-ND4 ABCA4 EYS

Column: jamanetwopen-e2414198-s001.pdf-13-Gene
Genes (12): GPR143 BBS1 ABCA4 ABHD12 CHM ARSG CNGB1 BEST1 CRB1 BBS9 CERKL EYS

Column: jamanetwopen-e2414198-s001.pdf-14-GUCY2D
Genes (20): IMPG1 PTPN23 LRP5 HPS5 MYO7A PRPF31 PDE6B NIPBL PROM1 PAX2 PDE6C PAX6 NMNAT1 MAK NBAS POC1B OPA1 KIZ NR2F1 IMPDH1

Column: jamanetwopen-e2414198-s001.pdf-15-Unnamed_0
Genes (7): RPGR RP1 SOX10 USH2A RAB28 RP2 SLC38A8

Column: jamanetwopen-e2414198-s001.pdf-16-Gene
Genes (21): LRP5 GUCY2D POC1B RHO CYP4V2 COL11A1 CNGB1 PAX6 CEP290 IMPDH1 TYR RP2 ABCA4 ARSG BBS9 EYS RPGR MYO7A USH2A PDE6C RAB28

Column: jamanetwopen-e2414198-s001.pdf-17-Diagnosis_1
Genes (14): CHM PAX6 BBS9 PDE6C BBS1 ARSG NMNAT1 XK USH2A RP2 EYS PRPF31 SOX10 ABHD12
